Paper: PMC12865546
Gene lists read by software from the paper's tables and supplementary files (Rummagene). Names were converted to human gene symbols, whatever the organism studied; row order is not kept.

Column: main.nxml-Table_II-Gene
Genes (15): MMP7, S100A9, MMP1, LTF, MPO, AZU1, HK3, CAMP, APOB, IL1RN, GPLD1, PLA2G7, SLC2A5, PON1, MMP9

Column: main.nxml-Table_III-Gene
Genes (16): APOM, MMP12, FMOD, PROZ, CD36, IL4I1, ADAMDEC1, CEMIP, GPNMB, PLIN2, B3GNT7, MANBA, PRTN3, HK2, PLD3, IGFBP1

Column: mmc3.docx-0-Gene
Genes (363): EPB41L1, ADIPOQ, LPGAT1, IPO7, GAA, SH3GL1, FTH1, EDC4, CLIP1, PREP, ASPH, COL4A1, ENSA, LCAT, SPTAN1, PTPRE, ADRM1, GLUL, XPOT, TLR2, RIC8A, ITGAX, LRBA, FNTA, GPC4, GNG12, PTN, PPA1, TF, RAB35, FMNL2, EIF1B, MAPK14, PARVG, TCN2, GNB1, ITIH2, ARHGAP18, STIP1, SRC, XPO1, G6PD, APMAP, C8A, PLTP, CLIC1, QSOX1, GLRX, ZMPSTE24, ARPC1B, RCN3, UBE2H, RIPK1, SERPINA7, ALDOA, TRAPPC3, ATP6V1A, ERBIN, ARPC3, UBE2Z, ATP6V1H, GLG1, MOB3A, DPP4, PDXK, ACP2, VPS29, RAB10, IAH1, CD59, FKBP4, MYO1G, OSBP, DIP2B, NRP2, EIF4A1, VAMP7, PRCP, CARM1, IGFALS, NCEH1, HECTD3, ESYT2, DENND10, RNPEP, C5, TAF15, FUBP1, SNX4, APOL1, C8G, NT5E, HTT, PGD, THYN1, SAFB2, CCN3, ATP13A3, CHI3L1, ITGAM, LRRC40, UPP1, VAC14, CTSD, STX8, BROX, GLB1, EIF3J, PPIA, LAMTOR1, OGN, CTSA, EGLN1, CETP, PGM2L1, NPL, EHD1, PON3, DENR, FUS, ITIH5, PRPSAP1, PFKL, GOSR2, NIBAN2, RTCB, RAB2A, GDI2, ACYP2, RAB7A, DPT, RHOA, LDHB, PGK2, ADA2, TOLLIP, SDCBP, TYMP, RAPGEF1, ARPC4, POGLUT3, PAFAH1B1, IGF2R, MYO9B, S100A8, XRN2, NDUFS6, C7, ARHGAP26, GNAQ, AMPD3, SLC75A1, TTYH3, LILRB4, CTSB, GSDME, WASHC3, SRI, PTPN1, EXOC4, LTBP2, SLC3A2, TOM1, NDRG1, C1QBP, SACM1L, AHSG, TMSB4X, SEC24D, ANXA1, HDGF, DUSP23, SORT1, C8B, ATP6AP1, DNAJB4, PROC, MRC1, ACTR3, STIM1, NAGK, COL4A2, ATP6V1C1, PTMA, VWA5A, PKM, CD82, MAP1A, LUM, RPS14, FABP4, MYG1, PPCS, LIPA, FHL2, SNRPC, C6, PRELP, RECK, GBA1, RAB1A, GNAO1, CD48, PLBD2, DNM1L, UBXN1, NPEPPS, SMS, ACSL4, KHDRBS1, ATP6V1B2, FAM20C, FKBP8, SLAMF8, ARF3, GALE, ERO1A, ANXA2, ST13, ATP6AP2, KCNAB2, CD84, RAB5C, UBE2D3, PLOD1, TXNDC5, BGN, KIFBP, MAN1A1, CHORDC1, STK38, ACO1, CARS1, DDX1, RAP1GDS1, PSMD13, PGLS, ABCA1, TNPO3, FUCA2, ANPEP, PELP1, TIMM50, CSTB, PTX3, CD4, ARHGEF1, LGI2, SEMA3C, ITGB2, COL6A2, MYD88, EIF3G, BCAT1, CD63, SAE1, OXCT1, APRT, NADSYN1, DNAJA2, LAMP1, RAB11B, SLC16A1, FKBP3, COL3A1, GAP43, CLEC3B, TGFBI, KLKB1, GALM, FAS, GLIPR2, ATP6V0D1, HLA-B, CUL2, ATP5IF1, IGFBP2, VPS11, ATP6V1D, UAP1L1, PGK1, TNXB, SF3A1, RPL37A, MATN2, SEPTIN11, CCNY, APOBR, FCN3, HSPA12A, ASPN, EDF1, SPARC, TUBB4A, SNRPA1, OSBPL8, WASHC5, EIF1AY, SULT1A1, APOD, RDH13, G3BP2, FBLN2, WASHC4, QNG1, PSMD6, EFL1, CTSZ, ACAT1, CSNK2A1, NCSTN, S100A16, REEP5, PTPA, NUDT4, CTSH, SRP14, VPS26A, HLA-C, SLC16A3, ABI3BP, SSC5D, HNRNPA3, VPS35, RAB12, SLC25A19, TCIRG1, AKAP12, ARHGDIA, RMC1, ELMO2, VAMP2, SRP9, MMP19, CYB5R3, RCN2, TALDO1, CTSK, SLC25A12, IDI1, UBLCP1, CD55, DPYD, ABHD10, RAB8B, XPNPEP1, ACTR10, NUP133, JAK1, PSMD10, BZW1, SPP2, SLC14A1, APBB1IP, NRP1, KPNB1, PLSCR1, FGR, CAPZA1, MAPRE1, PTGR1, CLN5, TIMM13
